Paper: PMC4454074
Gene lists read by software from the paper's tables and supplementary files (Rummagene). Names were converted to human gene symbols, whatever the organism studied; row order is not kept.

Column: srep10806-s1.pdf-12-Gene
Caption: Supplementary Information
Genes (28): ATG12, ATP9B, BCL2L13, CCDC88A, CDNF, DNMT1, DNMT3A, DNMT3B, EXT1, EXTL3, FBXW4, FEM1B, FTO, GATAD2A, IGFBP6, IRAK4, MAPRE2, MBD2, MCM7, MYO5A, NAGK, PAX5, PURA, RPGRIP1L, SATB2, SLC38A2, SRPK2, VIPR2

Column: srep10806-s1.pdf-16-AADAC
Caption: Supplementary Information
Genes (54): ABCC12, ABCG1, ABLIM1, ACBD5, ACER3, ADAR, ADARB1, AFF1, AFF3, AGT, AGTRAP, ANGEL2, ANKFY1, AP4M1, APBA1, APBA2, APBB2, APLP2, APOE, AQP11, AQP9, ARAF, ARHGAP24, ARHGAP9, ARHGDIB, ARHGEF3, ATF7, ATG12, ATP11A, ATP2B1, ATXN1, ATXN7, AXIN2, AXL, B3GNT2, BACH2, BCAS3, BCKDHB, BCL2L14, BRS3, BTBD19, C17orf75, CALR, CAMK2D, CASP1, CASP10, CAV3, CBFA2T3, CFAP97D1, CSTPP1, LYRM9, MTRES1, RTP5, SOWAHA

Column: srep10806-s1.pdf-16-CBLN2
Caption: Supplementary Information
Genes (52): BLOC1S4, CCDC92, CD19, CD53, CD9, CDC20, CDC26, CDC42BPB, CDC7, CDH2, CEP72, CEP83, CFDP1, CHAF1B, CHD1L, CHD2, CHD7, CHN2, CKLF, CLK1, CLK2, CLSTN3, CNN3, COL17A1, COL3A1, CPA6, CPE, CPNE7, CRTC3, CRY2, CRYGA, CTNNA1, CTSH, CXCR5, CYB561, DCHS1, DDIT4, DGKE, DGKZ, DHTKD1, DICER1, DIDO1, DLX1, DMRT1, DNASE2B, DNMT3B, DPM1, DRD1, DUSP3, DUSP6, HDHD5, RIGI

Column: srep10806-s1.pdf-16-DZIP3
Caption: Supplementary Information
Genes (51): EFEMP1, ENTPD1, ERCC1, ERI3, ERICH1, EVL, F13A1, FADS1, FAM20A, FANCA, FBP2, FBXO22, FCRLB, FEN1, FHIT, FLT4, FOLH1, FTO, FXN, GALNT6, GAS7, GATA4, GCSAM, GLIS1, GNAS, GNG7, GNPNAT1, GPR18, GPR85, GRAP2, GTSE1, GYPB, GYPE, H1-3, H2BC9, HADH, HDAC4, HERC5, HGF, HNMT, HOXA6, HOXB4, HUWE1, IDI2, IFI44L, IFITM3, IL4R, INPP5F, RETREG1, RMDN2, TIMM10B

Column: srep10806-s1.pdf-16-IQCF1
Caption: Supplementary Information
Genes (48): ITGA2, KCNMB3, KCTD1, KCTD14, KIN, KLHDC8A, KRT7, LEF1, LILRB1, LONRF2, LRFN3, LRRC2, LSM1, LY6D, LY6E, LY86, LYSMD4, LYZL4, MAGEA10, MAGOH, MAN1C1, MAP2K4, MAP3K9, MAPT, MARK2, MBD1, MBNL2, MBP, MCM7, MEF2B, MEP1A, MEST, MFN2, MGAT4A, MGAT5B, MGP, MIA2, MKI67, MLLT3, MMP9, MORC2, MPZL3, MRPL49, MRPS6, MSH3, MTRR, MTSS1, TAB1

Column: srep10806-s1.pdf-16-MYNN
Caption: Supplementary Information
Genes (54): CDK16, CIMAP1B, MYOCD, MYOD1, NAPA, NAV1, NCOR2, NDST4, NDUFC2, NDUFS4, NET1, NFATC1, NIPSNAP1, NKD1, NOVA2, NPTN, NR3C1, OASL, OPRL1, ORAI2, P2RY10, P4HA2, PAH, PAOX, PCDHB13, PDE1B, PDE6C, PDIA3, PDLIM1, PEX12, PGC, PITPNC1, PKD2L1, PLAGL1, PLD1, PLEKHA1, PLEKHA5, POLR3D, POU2F2, PPM1H, PPP1R7, PRICKLE1, PRKCA, PRMT2, PRR16, PSD3, PSMB5, PSPN, PTHLH, PYGM, RAB24, RAB32, RAB4A, RASSF5

Column: srep10806-s1.pdf-16-RCAN2
Caption: Supplementary Information
Genes (53): KMT5B, RNF126, RNF19A, RNF7, RPA3, RPGRIP1L, RPL35A, RPL6, RPS6KA1, RPS6KA2, RPS7, RPTOR, RPUSD2, RUFY3, RUNX3, SAA2, SAMD10, SCD5, SCNN1A, SEPSECS, SERINC3, SERINC5, SERPINB10, SESN1, SFT2D1, SH3BP4, SIAE, SKIL, SLAMF7, SLC15A4, SLC37A3, SLC39A12, SLC5A3, SLC5A6, SLC67A1, SLFN13, SMAD3, SMAP2, SMS, SMURF2, SNIP1, SNX29, SP1, SRSF5, STAM, STK39, SULT1A1, SVIL, TARDBP, TBC1D22A, TBCD, TBX3, TC2N

Column: srep10806-s1.pdf-16-TDRD7
Caption: Supplementary Information
Genes (51): MAP3K20, TERF2IP, TFB1M, TFDP1, TGIF1, TIAM1, TIGD1, TJP2, TM7SF2, TMEFF2, TMEM33, TNK2, TOM1L1, TPD52, TRAF7, TRAM1L1, TRIM71, TTC1, TTC9, TTF2, TTLL8, UEVLD, UHRF1, UNC5D, UNK, USP18, UTP14A, VAMP1, VAV3, VHL, VPS13A, VPS26B, VWCE, WDR31, WIPI2, WNT6, WTAP, XAF1, ZBED4, ZBTB26, ZCCHC14, ZDHHC1, ZEB2, ZFPL1, ZFYVE28, ZHX2, ZNF423, ZNF559, ZNF622, ZNF625, ZSCAN1

Column: srep10806-s1.pdf-17-ABL2
Caption: Supplementary Information
Genes (26): ACACA, ACLY, ACSF3, ACTA2, AHR, ALKBH6, ARHGAP25, ARID1B, ARID5B, ARIH1, ARPP21, ATF7IP, AUTS2, AZU1, BABAM2, BCAT1, BCL2, BIN1, BIN3, CACNA1D, CAND1, CARD8, CASKIN2, CCDC171, METTL25, R3HDM4

Column: srep10806-s1.pdf-17-CBR4
Caption: Supplementary Information
Genes (29): CCM2, CD47, CD8A, CDH11, CDK6, CDS2, CKAP5, CLOCK, CNTF, CRB1, CREG1, CTNNA2, CYP27B1, DCTN3, DDX27, DDX60, DIP2C, DLG1, DPY19L1, EDAR, EDARADD, EDNRB, EGR4, EHHADH, EIF2AK2, EML1, EPDR1, ESR2, ETNK2

Column: srep10806-s1.pdf-17-ETS1
Caption: Supplementary Information
Genes (28): ETV5, FAM107B, FBH1, FGF11, FNDC3A, FOXP1, FOXP3, FSTL1, FUT8, GALNT3, GFI1, GGH, GLDN, GPBP1L1, GPR183, GPR75, GRIA3, GRID2IP, GRM3, GRM5, HIRA, HNRNPLL, HOXD4, HRAS, HSPA4, PIEZO2, RIPOR2, ZNF875

Column: srep10806-s1.pdf-17-IFI44
Caption: Supplementary Information
Genes (27): ELAPOR2, IL33R, INSIG1, IREB2, ITGB1, JAK1, JCAD, KBTBD4, KCNK13, KIRREL1, KLF13, KLHL13, KRT10, KRT2, LCP1, LECT2, LIFR, LPIN2, MAD1L1, MAGEE2, MBNL1, MEF2C, MIB1, MPRIP, MRPS14, NDST3, NFKB1

Column: srep10806-s1.pdf-17-NLRC5
Caption: Supplementary Information
Genes (29): NMS, NOS1AP, NOVA1, NR4A2, NT5DC1, NUP155, OSBPL3, PAQR7, PARN, PAX9, PCDHA9, PDCD10, PDE3B, PGM5, PHEX, PHF20L1, PPAT, PRH1, PRSS3, PTGFR, PTPRN2, RAB11B, RAB11FIP2, RABGAP1L, RASSF3, RBM38, RERE, REV1, SLC50A1

Column: srep10806-s1.pdf-17-RGS12
Caption: Supplementary Information
Genes (28): AIMP1, DENND2B, PEAK1, PPP4R3B, RIPK2, RNF213, RYR2, SAMD4A, SBNO2, SCOC, SCRN1, SEC24C, SEMA4C, SERPINB12, SERTAD4, SGPP1, SGPP2, SIRPB1, SLC6A2, SMAD6, SNRK, SOCS4, SOX5, SPEG, SRCAP, SREK1, SS18L2, SSH1

Column: srep10806-s1.pdf-17-STK24
Caption: Supplementary Information
Genes (24): TAGAP, TAS2R60, TEKT3, TEX2, TGFBR1, THAP2, TLR6, TNFRSF19, TNFSF11, TOR1AIP2, TP53BP1, TRRAP, TSPAN5, TXNDC9, UBAC2, VGLL4, VPS54, XPO1, XRN1, ZBTB20, ZCCHC2, ZFP91, ZHX1, ZNF148

Column: srep10806-s1.pdf-18-AATF
Caption: Supplementary Information
Genes (19): ABL1, ABO, ACOT4, ALOX12, AMY1A, ANKRD55, AOPEP, AP3S1, APPBP2, ARHGEF11, ATP9B, ATXN3, BMP15, BRCA1, BRD3, C14orf39, CACNG5, RBBP8NL, TAMM41

Column: srep10806-s1.pdf-18-CCDC55
Caption: Supplementary Information
Genes (19): COPG2, CREBBP, CSMD1, DBI, DCC, DDAH1, DFFB, DLC1, DRD1, EDIL3, ERH, ETV1, EXT1, FAIM, FBXO7, FCRL3, GADD45G, GALNT11, GFRA2

Column: srep10806-s1.pdf-18-GLRX5
Caption: Supplementary Information
Genes (20): DRC10, GP6, GRK1, H2AC11, H2BC26, HABP4, HEBP1, IFITM2, KCND3, KIF3C, KIR3DL2, KLHDC7A, KLHL22, KPNA5, LAMB1, LCN1, LILRB3, MTCL1, NOP53, PLAAT1

Column: srep10806-s1.pdf-18-LY6D
Caption: Supplementary Information
Genes (19): MAP3K7, MARCKSL1, MBNL2, MEIS1, MOB4, MOV10, MPST, MRPL20, MRPL57, MUC4, MYH7, MYOD1, NCOR2, NEDD1, NEUROG1, NKIRAS2, NOMO1, NUDT11, OLIG2

Column: srep10806-s1.pdf-18-OR4D10
Caption: Supplementary Information
Genes (20): OXCT2, P2RY1, PDLIM7, PGAM2, PKN2, PLAGL1, PLEKHO1, PNPT1, PPP1R2, PPP1R9A, PRPF38B, PXDN, RANBP1, RARG, RDH11, RHCG, RNF11, RPL23A, RPL7A, RRM1

Column: srep10806-s1.pdf-18-RSU1
Caption: Supplementary Information
Genes (18): MSMO1, PRSS41, SART1, SCRT2, SEC23B, SERPINB3, SETDB2, SLC12A5, SLC67A1, SMPD3, SOX1, SSR2, TBXAS1, TFDP2, TGFBI, THOC3, TRIM60, TRPV1

Column: srep10806-s1.pdf-18-TSGA14
Caption: Supplementary Information
Genes (15): CBLL2, TSPAN33, TUBA8, TUBB6, VAMP1, VHL, VWCE, WNT6, YKT6, ZDHHC14, ZNF555, ZNF577, ZNF622, ZNF664, ZNF83

Column: srep10806-s1.pdf-19-ALDH18A1
Caption: Supplementary Information
Genes (5): ALX3, BCL2, CARD19, CCDC174, KATNBL1

Column: srep10806-s1.pdf-19-CCDC59
Caption: Supplementary Information
Genes (5): CCND1, CCRL2, COL21A1, DNMT3L, DOCK2

Column: srep10806-s1.pdf-19-FRZB
Caption: Supplementary Information
Genes (5): GPR22, GRM3, GTF3C3, HEYL, HSPH1

Column: srep10806-s1.pdf-19-ICA1
Caption: Supplementary Information
Genes (5): KIT, KREMEN1, LCP1, MCM3, NYAP2

Column: srep10806-s1.pdf-19-MYCBP2
Caption: Supplementary Information
Genes (5): MYOM2, NCOA5, NR4A2, NTRK3, PDE11A

Column: srep10806-s1.pdf-19-PIWIL1
Caption: Supplementary Information
Genes (5): PSKH2, RASGRP1, RELN, SPRY2, SSPN
